Paper: PMC9245023
Source: Rummagene, which extracts columns of genes from supplementary tables. Genes are given as human symbols even where the study used another organism, and not in the table's order.

Column: fpsyt-13-871997.nxml--Receptor
Caption: in depression (281) and here, we will focus on the receptors expressed by microglia (**Table 4**)  Summary of microglial purinergic signal transductionA2AP2Y1P2Y6P2Y12P2X4P2X7
Genes (5): P2RX4 P2RX7 P2RY1 P2RY12 P2RY6
